Source: Rummagene, which extracts columns of genes from supplementary tables. Genes are given as human symbols even where the study used another organism, and not in the table's order.

Genes (83): COL11A2, TULP2, IKZF3, TBX5, ETV3L, H4C1, SHC4, IFNA4, IL7R, WNT16, FLG, SULF2, PER2, HLA-DRB1, TUBB1, KLF14, PDE4B, GPC6, SLC5A12, HNF1B, S100A13, FCER1A, ITGB1BP1, GDNF, S100A1, CCN5, HLA-DRB5, SCARA5, DACT2, MYL4, ARHGAP8, MEOX1, KCTD4, OR52I2, IFI27, LAMB3, ACAN, MT1E, CCNF, GLDN, HBA2, MAL, FBN2, LXN, TM4SF5, FGFR3, COL9A2, SPRY4, DHRS9, RRAD, CDC25C, CCL8, CLEC3A, SBSPON, RPL14, SLC22A10, ACTG2, OR7C1, OAS2, VEGFA, SOX9, ACKR1, HBB, GOLGA6B, NKD2, BIRC5, MMP13, CILP2, SOX8, CD36, SCIN, DDX11, RGPD5, P3H2, PRAMEF10, COL2A1, CHAD, OLA1, FGF18, CX3CR1, S1PR5, HAPLN1, CA1
Column: v1.xml-Table_2-Symbol

Paper: PMC3873730
